Source: Rummagene, which extracts columns of genes from supplementary tables. Genes are given as human symbols even where the study used another organism, and not in the table's order.

Genes (7): ATF4, ATF6, DDIT3, GAPDH, HSPA5, TNFRSF10B, XBP1
Column: JCMM-28-e18464.nxml-TABLE_1-Gene

Paper: PMC11261353
